Paper: PMC9216426
Source: Rummagene, which extracts columns of genes from supplementary tables. Genes are given as human symbols even where the study used another organism, and not in the table's order.

Column: main.nxml--Symbol
Caption: of LPS and PA, a PCR array analysis for several inflammatory genes was performed (**Table 1**)  Gene expression Fold Up and Down-regulation (vs. 4 ​h Control group)LPSCCL2CCL22CCL24CCL3CCR1CCR2CXCL1CXCL10CXCL2IL15IL6CXCL8TNFSF14C3CCL11CCL5CD14CRPCXCL6IL10RBIL17ATLR4TLR5TLR7GAPDH
Genes (26): C3, CCL11, CCL2, CCL22, CCL24, CCL3, CCL5, CCR1, CCR2, CD14, CRP, CXCL1, CXCL10, CXCL2, CXCL6, CXCL8, GAPDH, IL10RB, IL15, IL17A, IL6, IRF6, TLR4, TLR5, TLR7, TNFSF14
